Paper: PMC7561570
Gene lists read by software from the paper's tables and supplementary files (Rummagene). Names were converted to human gene symbols, whatever the organism studied; row order is not kept.

Column: 12031_2020_1579_MOESM1_ESM.docx-0-RBP
Caption: RBPs (Dominguez et al. 2018), potential RBPs and binding sites are shown in the **Supplemental Table**  (DOCX 35 kb)
Genes (63): A1CF, BOLL, CELF1, CNOT4, CPEB1, DAZ3, DAZAP1, EIF4G2, ELAVL4, ESRP1, EWSR1, FUBP1, FUBP3, HNRNPC, HNRNPCL1, HNRNPD, HNRNPDL, HNRNPL, IGF2BP1, IGF2BP2, KHDRBS2, KHDRBS3, KHSRP, MBNL1, NOVA1, PABPN1L, PCBP1, PCBP2, PCBP4, PRR3, PTBP3, PUF60, PUM1, RALYL, RBFOX1, RBFOX3, RBM15B, RBM22, RBM24, RBM25, RBM4, RBM47, RBM4B, RBM6, RBMS2, RBMS3, SF1, SFPQ, SNRPA, SRSF10, SRSF11, SRSF2, SRSF4, SRSF5, SRSF8, SRSF9, TAF15, TARDBP, TIA1, TRA2A, UNK, ZCRB1, ZFP36
